Gene lists read by software from the paper's tables and supplementary files (Rummagene). Names were converted to human gene symbols, whatever the organism studied; row order is not kept.

Genes (6): RAPGEF3, RAPGEF6, RAPGEF1, SIPA1, RAPGEF2, DOCK4
Column: cbm-14-1-90.nxml--Item
Caption: to Rap1, which plays diverse roles in tumor metastasis, Rap1 regulators are pleiotropic ( **Table 2**)  Role of Rap1 GEFs and GAPs in tumor cell invasion and metastasisIn vitroDOCK4PDZ-GEF1PDZ-GEF2C3GEPAC1Rap1GAPSIPA1

Paper: PMC5365179
